Paper: PMC3217937 (part 1 of 20)
Source: Rummagene, which extracts columns of genes from supplementary tables. Genes are given as human symbols even where the study used another organism, and not in the table's order.

Column: 1756-0500-4-471-S1.XLS-Gene_Set-hESC_exp1
Caption: We collected 24 hESC-associated gene sets which were classified into five groups (Table **1**)  Additional file 1Table S1. 24 hESC-associated gene sets  Click here for file
Genes (376): AASS ABCE1 ABHD17B ACTA1 ACTC1 ACTN3 ADA2 ADAM23 ADD2 ADGRG2 AEN AKIRIN1 ALPL AMD1 ANGEL2 ANOS1 AP1M2 ARL5B ATP1A2 AURKB AUTS2 AZIN1 BCL2L12 BIRC5 BMPR1A BOP1 BRIX1 BRWD1 BUB1 BUB1B BUB3 C1QBP CACHD1 CAMKV CAPRIN2 CASP3 CBS CBX5 CCAR1 CCNA2 CCNB1 CD24 CDC20 CDC25A CDC6 CDCA5 CDK1 CDT1 CEBPZ CER1 CHAF1A CHEK1 CHEK2 CHST7 CKMT1A CLDN6 CNMD CNTNAP2 COBL COCH CRABP1 CRABP2 CRIPTO CRMP1 CSE1L CTSC CXADR CYP26A1 CYP2S1 DBNDD1 DCLK1 DDIAS DDX18 DDX21 DEK DHFR DIAPH2 DIDO1 DLG3 DLGAP5 DMKN DNA2 DNAJB6 DNMT3A DNMT3B DPPA4 DSCC1 DSG2 ECT2 EGLN3 ELOVL6 EPB41L4B EPCAM EPHA1 EPRS1 ERBB2 ERCC6L ESF1 ESRP1 ETV1 ETV4 EXOSC5 EXOSC9 FABP5 FANCL FEN1 FGF13 FGF2 FGFR1 FKBP5 FOXD3 FOXO1 FRAT2 FUBP1 FXR1 FZD5 FZD7 G3BP1 G3BP2 GABRA5 GABRB3 GAD1 GAL GART GDF3 GINS2 GINS4 GJA1 GLDC GMNN GNL3 GNPTAB GPC4 GPM6B GPR176 GPR19 GPRC5B HAS3 HELLS HESX1 HMGA1 HMGB3 HMMR HNRNPAB HOMER1 HPS3 HSPA4 HSPA8 HSPD1 ICE2 IDO1 IFITM1 IGF2BP2 IGF2BP3 ILF3 INTS13 ITPR3 JADE1 JARID2 KAT7 KCNS3 KIF2C KIF4A KIF5C KIFC2 KLHL7 KLKB1 KPNA2 KRT8 L1TD1 LARGE2 LARP7 LCK LEFTY1 LGALS8 LGR4 LIN28A LRIG1 LRP8 LRRN1 LSR LYPLA1 M6PR MAD2L2 MAK16 MAL2 MAN2A1 MAP7 MAT2A MCM10 MCM2 MCM3 MCM4 MCM5 MCM6 MCM7 MDN1 MED14 MFGE8 MGME1 MGST1 MICB MIS18A MIS18BP1 MRE11 MRS2 MSH2 MSH6 MTA3 MTF2 MTHFD1 MTHFD2 MYO19 NAA15 NANOG NASP NCAPG2 NCAPH NDC1 NDUFAF4 NFE2L3 NFYB NLGN4X NLN NMRK2 NMU NOC3L NODAL NOL11 NOLC1 NOP16 NOP56 NPM1 NPM3 NTHL1 NTS NUDT1 NUDT15 NUDT21 NUP107 NUP37 OAZ2 OIP5 OLFM1 ORC1 PAICS PAK1 PAK1IP1 PARP1 PARPBP PASK PCDH1 PDCD2 PDK1 PFAS PIK3CB PIM2 PIMREG PIPOX PITPNC1 PLAAT3 PLCB3 PLPP1 PMAIP1 PNISR PNN PODXL POLE2 POLR3G POU5F1 PPM1B PPP2R1B PPP2R2B PRDM14 PRIM1 PRIM2 PRKD3 PRKX PRMT3 PROM1 PRPF40A PRPS1 PSIP1 PTPN2 PTPRZ1 PTTG1 PUS1 PUS7 PYCR2 RAB3B RABGAP1L RAD51AP1 RAD54B RAP1GAP2 RARRES2 RBBP8 RCC1L RCC2 RFC3 RFC4 RNF138 ROBO1 RPS24 RRAS2 RRM2 RRP15 RUVBL1 SALL1 SALL2 SALL4 SCGB3A2 SCNN1A SEMA6A SEPHS1 SERBP1 SFRP1 SFRP2 SINHCAF SIRT1 SLC13A3 SLC16A1 SLC29A1 SLC38A1 SLC39A10 SLC6A8 SLC7A3 SMS SNRPA SNRPN SORL1 SOX2 SPC25 SPRY4 SRA1 SRSF1 SRSF7 SSB ST6GAL1 SYNGR3 TCF7L1 TDRP TEAD4 TENT5B TERF1 TFAM THEMIS2 TIA1 TMEFF1 TMEM177 TMPO TMX1 TNNT1 TNPO3 TRIM22 TRIM24 TTLL12 TUBB2B TUBB4B UGP2 UNG USO1 USP44 USP9X UTF1 VRTN VSNL1 WDHD1 WDR12 ZIC2 ZIC3 ZNF195 ZNF267 ZNF398 ZNF589 ZNF770 ZSCAN10

Column: 1756-0500-4-471-S1.XLS-Gene_Set-hESC_exp2
Caption: We collected 24 hESC-associated gene sets which were classified into five groups (Table **1**)  Additional file 1Table S1. 24 hESC-associated gene sets  Click here for file
Genes (40): AEN CDC25A CHEK2 CLDN6 CRIPTO CYP26A1 DBNDD1 DNMT3A DSCC1 DTYMK EPHA1 EPHX3 ERCC6L ETV4 GDF3 GJC1 GOLGA7 GPR19 HELLS HESX1 L1TD1 LIN28A LPAR4 MCM10 MYBL2 NANOG NCAPH ORC1 ORC2 POU5F1 PRDM14 PRKD3 PWP2 RBM4 RRP9 SLC5A6 TXLNG VRTN WSCD1 ZIC3

Column: 1756-0500-4-471-S1.XLS-Gene_Set-hESC_exp3
Caption: We collected 24 hESC-associated gene sets which were classified into five groups (Table **1**)  Additional file 1Table S1. 24 hESC-associated gene sets  Click here for file
Genes (48): AASS ALPL ANGEL2 BMPR1A BUB1 CEBPZ CNMD CRIPTO CRMP1 CYP26A1 DLGAP5 DNMT3B DPPA4 GABRB3 GAL GDF3 GPC4 HELLS HSPA4 IDO1 JADE1 L1TD1 LEFTY1 LIN28A M6PR MCM5 MGST1 MSH2 MTHFD1 NANOG NASP NMRK2 ORC1 PIM2 PLAAT3 POU5F1 PPAT PSIP1 SEMA6A SEPHS1 SLC16A1 SNRPN SOX2 TERF1 UGP2 UNG USP9X ZIC3

Column: 1756-0500-4-471-S1.XLS-Gene_Set-hESC_exp4
Caption: We collected 24 hESC-associated gene sets which were classified into five groups (Table **1**)  Additional file 1Table S1. 24 hESC-associated gene sets  Click here for file
Genes (30): ACTA2 BMP1 BMP4 CD47 CDKN1A COL11A1 COL1A1 COL1A2 COL2A1 COL3A1 COL5A1 COL5A2 COL6A3 CST3 CXCL14 DCN HAND1 IGF2 IGFBP3 IGFBP7 IL6ST KRT18 KRT19 KRT7 KRT8 LUM NDRG1 P4HA2 RHOBTB3 SPARC

Column: 1756-0500-4-471-S1.XLS-Gene_Set-hESC_exp5
Caption: We collected 24 hESC-associated gene sets which were classified into five groups (Table **1**)  Additional file 1Table S1. 24 hESC-associated gene sets  Click here for file
Genes (171): ARID1B ARID5B BHLHE40 BTF3 CCDC6 CDX2 CEBPZ CNOT3 COMMD3 CTCF CUX1 DBP DEK DLX1 E2F1 E2F2 E2F3 E2F4 EBF1 EBF2 EBF3 EBF4 EOMES ERH ETS1 ETS2 ETV1 ETV4 FOXA1 FOXD3 FOXO1 FUBP1 G3BP2 GATA1 GATA2 GATA3 GATA4 GATA5 GATA6 GSC HAND1 HESX1 HHEX HLX HMG20A HMGA1 HMGB3 HNF1A HOPX HOXA9 HOXB1 IFI16 ILF3 IRX1 IRX2 IRX3 IRX4 IRX5 IRX6 JARID2 JUN KAT6A KAT7 KLF1 KLF2 KLF5 LBX1 LEFTY1 LHX5 LIN28A MAF MAZ MED12 MEIS1 MEIS2 MLLT10 MRS2 MSC MTA3 MTF2 MYB MYBL1 MYBL2 MYC MYCN MYF5 NACC1 NANOG NEUROD1 NFE2L1 NFE2L3 NFKB1 NFKB2 NFYB NKX2-5 NPM1 NR2F1 OLIG1 OLIG2 OLIG3 ONECUT1 PAX2 PAX3 PAX5 PAX6 PAX8 POLR3G POU2F1 POU2F2 POU3F2 POU5F1 PRDM14 PSIP1 REST RFX1 SALL1 SALL2 SALL4 SKIL SMAD1 SMAD2 SMAD3 SMAD4 SNAI1 SOX2 SP3 SP5 SP8 SPZ1 SREBF1 SREBF2 SRF SRY STAT1 STAT2 STAT3 STAT4 TAF12 TAL1 TBL1XR1 TBX3 TBX5 TCF3 TCF4 TEAD4 TELO2 TERT TFAM TFAP2A TGIF1 TGIF2 THAP11 TLE3 TLX2 TP53 TRIM28 TSC22D1 TTF1 UTF1 VDR WDHD1 WT1 ZBTB14 ZEB1 ZEB2 ZFHX3 ZFP36L1 ZFP42 ZIC1 ZIC2 ZIC3

Column: 1756-0500-4-471-S1.XLS-Gene_Set-hESC_exp6
Caption: We collected 24 hESC-associated gene sets which were classified into five groups (Table **1**)  Additional file 1Table S1. 24 hESC-associated gene sets  Click here for file
Genes (42): BRIX1 CD9 COMMD3 CRABP2 CRIPTO DIAPH2 DNMT3B EDNRB FGF4 FGF5 FOXD3 GABRB3 GAL GATA6 GBX2 GDF3 GRB7 IFITM2 IGF2BP2 IL6ST KIT LEFTY1 LEFTY2 LIFR LIN28A NFYC NODAL NOG NR5A2 NR6A1 NUMB PODXL POU5F1 PTEN REST SEMA3A SFRP2 SOX2 TERT TFCP2L1 UTF1 ZFP42

Column: 1756-0500-4-471-S1.XLS-Gene_Set-hESC_exp7
Caption: We collected 24 hESC-associated gene sets which were classified into five groups (Table **1**)  Additional file 1Table S1. 24 hESC-associated gene sets  Click here for file
Genes (973): AARS1 AASS ABCB7 ABCC1 ABCE1 ABCF1 ABR ACAA2 ACAD8 ACADVL ACKR3 ACP2 ACP6 ACTA2 ACTN4 ACTR10 ACTR1B ACVR2B ADA ADAM10 ADAM9 ADAMTS1 ADAR ADCY6 ADGRA2 ADGRG1 ADSL AFF1 AFP AGPAT5 AGTPBP1 AHNAK AHSA1 AIMP2 AK4 AKT1 AKTIP ALG5 ALG9 ALOX5AP ANAPC1 ANKHD1 ANKMY2 ANXA1 ANXA11 ANXA2 ANXA4 ANXA8L1 APEH APEX1 API5 AQR ARAP3 ARF4 ARFGEF1 ARHGAP10 ARHGAP45 ARHGDIB ARHGEF10 ARHGEF3 ARL2BP ARL6IP5 ARL8B ARMCX3 ARPC2 ASAH1 ATG9A ATOX1 ATP5F1B ATP6AP1 ATP6V0A2 ATP6V1F ATXN1 AURKA AURKB AXL B4GALT1 BACE1 BAD BAG3 BAMBI BCAR3 BCCIP BHLHE40 BIRC2 BIRC5 BLM BMP5 BMPR1A BMS1 BOP1 BRD7 BRIX1 BSDC1 BTG1 BTG2 BTG3 BUB1 BUB1B C1QBP C5 C5orf15 CAAP1 CAD CADM1 CALU CAPN2 CASC3 CAST CAV2 CBFB CBS CCDC92 CCNA2 CCND3 CCT2 CCT3 CCT4 CCT5 CCT6A CCT7 CCT8 CD151 CD320 CD47 CDA CDC123 CDC20 CDC25C CDC42EP1 CDC45 CDC7 CDK11B CDK5RAP1 CDKN1A CDKN1C CDT1 CDV3 CDYL CEBPD CEBPZ CEMIP CENPE CENPM CER1 CERT1 CFAP298 CHAF1B CHCHD3 CHEK1 CHEK2 CHIC2 CHPF CHST4 CHST7 CIB1 CKAP4 CKMT1B CKS1B CLN5 CLPX CLSTN2 CLTB CMTM6 CNMD CNN1 CNNM3 CNOT1 COA7 COL11A1 COL15A1 COL16A1 COL1A2 COL2A1 COL3A1 COL4A1 COL4A2 COL5A1 COL5A2 COL6A3 COLEC12 COPA COPB1 CORT COX7C CPE CPSF4 CREB3 CRIPTO CRLF3 CRMP1 CRTC3 CSE1L CSNK2A1 CST3 CSTF1 CSTF2 CTBP2 CTBS CTCF CTSB CUL7 CUTC CXADR CXCL5 CYC1 DAB2 DAP DAZAP1 DAZAP2 DCLK1 DCPS DCTN2 DCTN3 DDT DDX10 DDX18 DDX21 DDX39A DDX41 DDX46 DEK DHODH DHRS11 DHX15 DIAPH2 DKK3 DLGAP5 DLK1 DNA2 DNAAF5 DNAJA3 DNAJB2 DNAJB9 DNAJC1 DNAJC11 DNMT3B DPH2 DRAM1 DSC3 DSN1 DSP DSTN DTL DUSP1 DUSP3 DUT DVL3 DYNLT1 DYSF E2F3 ECD EDEM1 EDN1 EDRF1 EEF1E1 EFEMP1 EFEMP2 EFHD1 EFNA1 EFNB2 EFNB3 EHD1 EHD4 EIF3B EIF3D EIF3K ELF1 ELF4 ELOVL1 EMC9 EMP2 EMP3 ENC1 ENDOD1 ENOPH1 ENTR1 EPB41L2 EPM2AIP1 ESF1 ETHE1 ETV4 EVL EXO1 EXOSC5 EXOSC8 EXT1 EXTL3 F3 FABP5 FAH FAM222B FAM89B FANCL FASTKD1 FASTKD4 FBLN1 FBN1 FBN2 FBXO28 FCHO1 FEN1 FGFR4 FJX1 FKBP4 FLAD1 FN1 FOSL2 FOXJ2 FRAT2 FSTL3 FUS G3BP2 GABARAP GABARAPL2 GADD45A GADD45B GALC GALNT2 GART GAS1 GAS6 GATA3 GATA6 GCDH GCLC GCSH GDF3 GET3 GGNBP2 GHR GINS4 GIPC1 GLB1 GLDC GLIPR1 GLMN GMNN GNAS GNL2 GNL3 GOLGA3 GOLPH3L GOT2 GPC3 GPM6B GPN3 GPR19 GSDME GSN GSPT2 GTF3C1 GTPBP3 GUCY1A1 GUK1 H2AZ1 H2BC12 HAND1 HBEGF HDHD5 HEATR1 HERPUD1 HHAT HIP1 HJURP HK1 HMBS HMGA1 HMMR HNRNPAB HOMER1 HOPX HOXB2 HOXB6 HS3ST1 HSD17B4 HSP90AB1 HSPA14 HSPA2 HSPA4 HSPA9 HSPB1 HSPB8 HSPE1 HTR3A ICE1 ICE2 IDE IDH1 IDH2 IFI16 IFI30 IFNGR1 IFNGR2 IGF2 IGFBP3 IGFBP7 IGFLR1 IL10RB IL13RA1 IL1R1 ILK IMP3 INPP1 INTS13 IPO4 IRF9 ISL1 ITGB5 ITPK1 IVD JADE1 JARID2 JOSD1 JUN JUND KAT6A KAT7 KCNK5 KCNMA1 KCNQ2 KCTD12 KDELR2 KDM1A KHDRBS1 KIF20A KIF22 KIF23 KIF2A KIF2C KIF4A KIFAP3 KLF6 KLHL20 KLHL22 KLHL9 KLK6 KPNA2 KPTN KRI1 KRT10 KRT18 KRT19 KRT8 L2HGDH LAMB1 LAMB2 LAMP2 LAPTM4B LAS1L LBH LCK LEF1 LEFTY1 LEPROT LGALS3 LIG3 LIMA1 LIMS2 LIN28A LMBRD1 LMCD1 LONP1 LOXL1 LOXL2 LPIN1 LRIG1 LRP10 LRPPRC LRRC20 LSM3 LUM MACROH2A1 MAD2L1 MAGED1 MAGED2 MAK16 MAN1A1 MAP3K4 MAP7 MAPKAPK5 MATN2 MBD2 MCM10 MCM2 MCM3 MCM4 MCM5 MCM6 MCM7 MDH2 ME2 MED8 MEIS2 METTL13 METTL8 MFAP4 MFAP5 MFSD1 MID1IP1 MIOS MKRN2 MLLT11 MMP2 MMP9 MMS19 MORC4 MPC1 MPC2 MPHOSPH6 MPHOSPH9 MRC2 MRPL11 MRPL16 MRPL3 MRPL34 MRPL42 MRPS16 MRPS17 MRPS2 MRPS30 MRPS34 MSH2 MSH6 MTARC1 MTF2 MTHFD1 MTIF2 MTREX MTX2 MUTYH MXD4 MYBBP1A MYBL2 MYCBP MYCN MYL12A MYL9 NAB1 NAE1 NAMPT NASP NCAPG2 NCAPH NCOA4 NCOA6 NDC1 NDC80 NDEL1 NDUFAF4 NFE2L3 NFKB1 NFYB NGDN NGLY1 NHP2 NIF3L1 NLE1 NLK NMU NNMT NOC3L NOL11 NOP16 NOP56 NPM3 NR2F2 NRIP1 NSMCE4A NSUN5 NTHL1 NUCB2 NUCLEOLIN NUDC NUDT1 NUDT21 NUP107 NUP133 NUP153 NUP155 NUP160 NUP210 NUP37 NUP54 NUP85 NUP88 NUP93 NVL OPA1 ORC1 ORC2 ORC3 P3H4 P4HA2 P4HB PAICS PAK1 PAK1IP1 PALLD PALM PAM PAM16 PARN PARP1 PARP2 PARVA PASK PBXIP1 PCCB PCDH7 PCNA PDGFC PDHA1 PDK3 PDZRN3 PEA15 PELI1 PES1 PEX11B PGRMC2 PHB1 PHC1 PHC2 PHF10 PHLPP1 PIAS2 PIGH PIH1D1 PIK3R4 PIM2 PIMREG PIPOX PITPNC1 PKIG PLAAT3 PLAT PLD3 PLK1 PLK2 PLK4 PLOD1 PLOD3 PLPP2 PLS1 PLSCR3 PLXNB2 PMF1 PMM1 PMP22 PMPCA PNO1 POLD1 POLE2 POLG2 POLR2D POLR3E POLR3K POLRMT PON2 POP7 POU2F1 POU5F1 PPAN PPAT PPIC PPIH PPM1B PPM1G PPOX PPP1CC PPP1R15A PPP1R16B PPP3CC PPT1 PRAF2 PRIM1 PRIM2 PRMT2 PRMT3 PRNP PROSER1 PRPF38B PRPS1 PRSS23 PSIP1 PSMD1 PSME4 PSRC1 PSTPIP2 PTBP2 PTCD3 PTMA PTP4A1 PTPN2 PTPRZ1 PTS PTTG1IP PUM3 PUS1 PUS7 PWP2 RAB17 RAB1A RAB22A RAB2A RAB31 RAB32 RAB5B RABGAP1L RAD51AP1 RAD54L RAMP1 RAN RANBP1 RAP2C RARRES2 RBPJ RCN1 RDX RECQL5 RELA RFC3 RFC4 RGCC RGL1 RHOC RING1 RIOK2 RIOK3 RITA1 RMI1 RMND5B RNASE4 RNF103 RNF138 RNF34 RNF4 RNF44 RNGTT RNMT RPA3 RPAP1 RPE RPRD1A RPS15 RPS6KA1 RPS6KA4 RRAS RRAS2 RRP12 RRP9 RRS1 RTN4 RUVBL1 RUVBL2 S100A10 S100A11 S100A13 SAE1 SART3 SAV1 SCAMP3 SCHIP1 SCLY SCNN1A SDC4 SDCBP SEC31A SELENOP SEMA4D SEPHS1 SERBP1 SERINC1 SERINC3 SET SF3A3 SF3B3 SGCE SH3BGRL3 SH3GLB1 SIL1 SINHCAF SIRT1 SLC10A3 SLC1A3 SLC25A15 SLC25A38 SLC29A1 SLC7A7 SLIRP SLIT2 SLTM SMARCA2 SMARCC1 SMARCD3 SMARCE1 SMC2 SMC3 SMC6 SMPDL3A SMTN SNAI2 SNRPA SNRPA1 SNRPB SNRPC SNRPE SNRPG SNU13 SNURF SNX3 SORL1 SPAG5 SPARC SPOP SPRY4 SPSB1 SRPRB SRRM1 SRSF10 SRSF2 SRSF3 SS18L2 SSB SSR2 ST3GAL5 ST6GAL1 STARD7 STAT5B STAU2 STIP1 STK38 STX5 SUCO SUMO1 SUPT16H SUPV3L1 SURF2 SYNGR3 TAF4 TAGLN2 TANK TAPBP TARDBP TARS1 TARS2 TAX1BP3 TBCE TBL2 TCF25 TCIRG1 TCP1 TDP1 TEDC2 TERF1 TERF2IP TESK1 TEX2 TFB1M TFCP2 TGFB1I1 TGFBI TGIF1 TGIF2 TGM2 THAP11 THAP4 THBS3 THEMIS2 THOC1 THUMPD1 TIMM10 TIMP1 TIMP3 TIMP4 TIPARP TMCO1 TMED3 TMEM131L TMEM186 TMEM9B TNFAIP1 TNFAIP3 TNFRSF1A TNFRSF8 TNNT2 TNPO3 TOP2A TPD52L1 TPM2 TRAM1 TRAP1 TREX2 TRIM16 TRIM28 TRIM37 TRIM8 TRIP13 TRMT1 TSEN34 TSPAN3 TSPO TTC19 TTC3 TTI2 TTK TUBA1A TUBG1 TUFM TUFT1 TUSC3 TWF1 UBE2C UBE2E3 UBE2G2 UBE2J1 UGP2 UIMC1 UNG UPF3B USO1 USP10 USP39 USP47 USP7 USP9X UTP18 UTP6 VGLL1 VPS26A VPS28 VPS35 VPS9D1 VRK1 VSNL1 VTN WASHC3 WBP11 WDHD1 WDR12 WDR13 WDR43 WDR45 WDR77 WEE1 WIPF1 WLS WNT5A WRN XPA XPO1 XPO7 XRCC5 YBX2 YIF1A YIPF2 YPEL5 YTHDF2 ZBTB3 ZC3H14 ZFHX3 ZFP36 ZFP36L1 ZIC3 ZMIZ1 ZMYM1 ZMYM4 ZMYND8 ZNF185 ZNF212 ZNF281 ZWILCH ZWINT

Column: 1756-0500-4-471-S1.XLS-Gene_Set-hESC_exp8
Caption: We collected 24 hESC-associated gene sets which were classified into five groups (Table **1**)  Additional file 1Table S1. 24 hESC-associated gene sets  Click here for file
Genes (19): CHEK2 CKS1B CLDN6 CRIPTO DNMT3A DNMT3B ERH FAS GDF3 GJA1 HESX1 HMGA1 LIN28A NANOG NPM1 POU5F1 SOX2 TGIF1 ZFP42

Column: 1756-0500-4-471-S1.XLS-Gene_Set-hESC_exp9
Caption: We collected 24 hESC-associated gene sets which were classified into five groups (Table **1**)  Additional file 1Table S1. 24 hESC-associated gene sets  Click here for file
Genes (26): CCNB1 CFL1 CHEK2 CKS1B CLDN6 CRIPTO DNMT3B ERH FAS FZD7 GDF3 GJA1 HMGA1 LIN28A NPM1 NUCLEOLIN PCNA PFN1 PODXL SFRP1 SOX2 TERF1 TMSB15A UTP18 VCP ZFP42

Column: 1756-0500-4-471-S1.XLS-Gene_Set-hESC_exp10
Caption: We collected 24 hESC-associated gene sets which were classified into five groups (Table **1**)  Additional file 1Table S1. 24 hESC-associated gene sets  Click here for file
Genes (29): ACTG1 ATP5MC3 BAK1 CFL1 DDX5 EEF1A1 EEF1B2 EEF1G EEF2 FTH1 GAPDH GJA1 HMGN2 HNRNPA1 MTMR6 NDUFA1 NPM1 PFN1 PGAM1 PGK1 PPIA PPIP5K1 RPL13A TMED2 TMSB4X TPI1 TPT1 TRMT5 TUBA1B

Column: 1756-0500-4-471-S1.XLS-Gene_Set-hESC_exp11
Caption: We collected 24 hESC-associated gene sets which were classified into five groups (Table **1**)  Additional file 1Table S1. 24 hESC-associated gene sets  Click here for file
Genes (965): ABCB7 ABCF2 ABHD17B ABI2 ABRACL ACAA2 ACSS3 ACTC1 ACTN3 ACVR2B ADA2 ADAM19 ADCK1 ADCY2 ADD2 ADGRL1 ADGRL2 ADH5 ADNP2 AEN AFP AKIRIN1 ALDH5A1 ALDH7A1 ALKBH7 AMOTL2 ANK3 ANKRD22 ANKRD46 ANKS6 ANP32E AP1M2 AP1S2 APEH APEX1 APOB APOC1 APOE APOH APRT ARHGAP19 ARHGAP42 ARHGEF40 ARHGEF9 ARID3B ARL2 ARL4C ARL6IP1 ARMH4 ASPHD2 ATIC ATP5IF1 ATP5MC3 ATP5ME ATP5PD ATXN10 AURKB AUTS2 AXIN2 AXL B3GAT1 B3GNT2 B4GALNT4 B4GALT4 BAK1 BASP1 BAX BBC3 BCL9 BCOR BEX3 BICD1 BIK BIRC5 BMP4 BMP7 BMPR1A BOLA2 BPHL BST2 BTC BTF3L4 C17orf75 C18orf54 C1GALT1 C1orf21 C20orf203 CA11 CA14 CACHD1 CACNA2D2 CACNG4 CADM4 CALU CAP2 CAPRIN1 CARHSP1 CASP3 CBS CBX5 CCL2 CCN1 CCN2 CCND1 CCND2 CCNE1 CCNF CCNJL CD200 CD24 CD276 CDC14B CDC25A CDC6 CDCA4 CDCA5 CDCA7 CDH1 CDH24 CDH3 CDH6 CDIP1 CDKN1C CEACAM19 CGN CHCHD1 CHEK1 CHEK2 CHMP1B CHST10 CHTOP CIAO2A CIB2 CITED2 CITED4 CKMT1B CKS1B CKS2 CLDN10 CLDN7 CLIC4 CLIP2 CNIH2 CNIH4 CNN2 CNTNAP2 COA1 COBL COG8 COL11A1 COL18A1 COL2A1 COL4A1 COL4A2 COL5A2 COQ2 COX6B1 COX7C COXFA4 CP CPA3 CPT1A CPXM1 CPZ CRABP1 CRABP2 CRHBP CRISPLD1 CRMP1 CRYM CSNK1E CSRP2 CTBP2 CTH CTNNA1 CTNNBIP1 CTSC CTSL CTSV CXCL6 CYP2S1 DBNDD1 DBP DCLK1 DCP2 DCPH1 DCT DDX21 DEK DENND4B DEPDC1B DESI2 DHRS12 DHX15 DHX33 DIDO1 DLG3 DLGAP5 DMAC1 DMKN DNAAF10 DNAH11 DNAJB5 DNAJB6 DNM1 DNMT3A DNMT3B DPH6 DPP10 DPP3 DPPA4 DPY30 DPYSL5 DSC2 DSCC1 DSG2 DUSP16 E2F5 ECSIT EDIL3 EEF1E1 EEF2 EFNA5 EFR3B EGLN3 EGR1 EHD3 EHMT2 EIF1B EIF3K EIF3L EIF4EBP1 EIF5A ELAPOR2 ELF3 ELOA ELOVL6 ENAH ENHO ENO2 EPB41L4B EPCAM EPHA1 ERBB2 ERBB3 ERCC6L ESRP1 ETV1 ETV4 EXOSC7 EXTL2 EYA4 F2RL1 FABP5 FADS2 FAM124A FAM241B FARP1 FAXC FBXO2 FGF11 FGF18 FGF2 FGFR1 FGFR2 FGFR3 FGFR4 FHDC1 FJX1 FKBP10 FKBP4 FLAD1 FLOT2 FNBP1L FOXA3 FOXD3 FOXO1 FRAS1 FST FUBP1 FZD2 FZD7 FZD8 GABARAPL1 GABRA1 GABRB1 GABRB3 GAL GALNT12 GALNT17 GAP43 GARIN5A GCAT GCDH GCHFR GCNT1 GCSH GEMIN7 GFI1B GFPT2 GGT5 GGT7 GID8 GJA1 GJC1 GLDC GLI1 GLI2 GLI3 GMNN GNG4 GNPDA1 GNS GPATCH4 GPC3 GPC4 GPM6B GPR176 GPR19 GPR27 GPRC5B GRAMD1A GRB7 GRHL2 GRK3 GRTP1 GSTP1 GSTT1 GUCA1A GUF1 GULP1 GYG2 H2AZ1 H2BC13 H3-3A H4C11 HACD3 HADHB HAPLN4 HAS2 HAUS1 HBB HDGFL3 HESX1 HEY2 HIC2 HILPDA HIP1 HK1 HLA-DOA HMGA1 HMGB1 HMGB3 HMGN3 HMX1 HNRNPAB HNRNPU HOOK1 HPN HSBP1 HSD17B2 HSD17B4 HSPE1 HUNK HYCC1 ICMT ID2 ID3 ID4 IER2 IFITM1 IFT27 IGDCC3 IGF1R IGF2BP1 IGF2BP2 IGFBP3 IGFBPL1 IGSF3 ILF3 IMPA2 IMPDH2 INAVA ING5 INPP5F INTU IPO7 IQSEC2 IRX1 IRX5 ISOC2 ISX ITGA3 ITGA7 ITM2C JADE1 JARID2 JCHAIN JMJD7 JPH4 KAT8 KAZN KCNQ2 KCNS3 KDF1 KDM2B KDM4A KIF1A KIF3C KLK8 KMT5B KMT5C KNOP1 KPNA2 KPNA6 KRT19 KRTCAP3 KYAT1 L1TD1 LAMA1 LAMA5 LAMTOR4 LAPTM4B LARGE2 LARS1 LARS2 LBH LDB2 LDB3 LDHD LEFTY2 LGR4 LIMD2 LIN28B LITAF LMNB2 LOXL2 LPCAT1 LRATD2 LRIG1 LRRC8A LRRC8B LRRN1 LSM4 LSM7 LTBP4 LUM LYPD1 LYPLA1 LYPLA2 MACC1 MAGED4 MAGEF1 MAL2 MALSU1 MAN2A1 MAP3K5 MAP7 MAP7D3 MAPDA MAPK1 MARCKS MATR3 MBD2 MBL2 MCAM MCM3 MCM4 MCM5 MDH1 MDK MED14 MED22 MED28 MEST METTL21A METTL9 MFAP2 MFHAS1 MGST1 MLEC MLLT11 MMP9 MND1 MOB3B MON1B MORN4 MRPL11 MRPL12 MRPL42 MRPS16 MRPS2 MRPS21 MRPS26 MRPS34 MRS2 MSH2 MSL1 MSX2 MT1F MT1H MT1X MTA3 MTARC1 MTF2 MTHFD2 MTMR9 MTX3 MUC1 MYCL MYCN MYH10 MYL7 MYO10 MYO1E N4BP3 NALF2 NANOS1 NAP1L1 NAP1L3 NASP NAT1 NAT14 NAV2 NBPF15 NDP NDUFA13 NDUFAB1 NDUFB11 NDUFS4 NDUFS5 NECTIN2 NECTIN3 NEDD4L NELFB NELL2 NES NFE2L3 NHP2 NHSL3 NIPA2 NIPSNAP1 NLGN2 NLGN4X NLN NMB NME3 NME4 NNAT NOP10 NOPCHAP1 NOTCH3 NPM1 NR2F6 NRBP1 NREP NRP2 NSUN7 NT5DC2 NTHL1 NTS NUAK1 NUAK2 NUCKS1 NUCLEOLIN NUDCD2 NUDT1 NUDT15 NXN OAZ2 OBI1 OCIAD2 OCLN OGDH OGDHL OLFM1 OLFML2A ORC1 ORC3 OSBPL6 OTUB1 OTX2 P3H2 P3H3 PAICS PAK1 PANK1 PARD6G PARP1 PAWR PBX1 PCDH1 PCDHA10 PCDHA12 PCDHB2 PCOLCE2 PCSK9 PDE4DIP PDE9A PDGFA PDPN PDZD4 PELI1 PEPD PFAS PFN2 PGAP1 PGAP3 PGM5 PHACTR1 PHB1 PHB2 PHF5A PHIP PIF1 PIM1 PIMREG PIN4 PIP4P2 PIPOX PKIB PLAAT3 PLAU PLCB3 PLCL2 PLCXD1 PLD2 PLEKHA8 PLIN2 PLN PLPP3 PLS3 PMAIP1 PMEL PML PNISR PNPLA4 POGLUT2 POLE2 POLR2E POLR3G POLR3K POP7 POSTN POU2F1 POU5F1 PPARA PPAT PPFIA3 PPIH PPL PPM1E PPM1H PPP1CC PPP1R1A PPP2R1B PRDX1 PRDX2 PRDX5 PRELID1 PRICKLE1 PRIM2 PRKAB2 PRKCI PRKCQ PRKX PRMT1 PROM1 PRPF38B PRPS1 PRR14L PRR5 PRSS16 PRSS8 PRTG PSIP1 PSMA2 PSMB2 PSMB6 PSMG3 PSRC1 PTAR1 PTBP1 PTBP2 PTK7 PTMA PTMS PTPN13 PTPRF PTPRN PTPRS PTPRU PTPRZ1 PTTG1 PUDP PXDN PXYLP1 QKI QSER1 R3HDM4 RAB21 RAB34 RAB38 RAB3A RAB3B RAB5IF RABGAP1L RALY RAMP2 RAP1GAP2 RARG RARRES2 RASGEF1A RASL11B RBPJ RBPMS RBPMS2 RCC2 RCN2 REEP2 REST RFC3 RFC4 RGMA RHNO1 RHPN2 RLIM RMI2 RNASEH2A RNF149 RNF175 RNF41 ROBO1 RPA3 RPL22 RPL23 RPL24 RPL27A RPRD1A RPS15A RPS19 RPS21 RPS23 RPS24 RPS27L RPS3 RPS7 RPS9 RPSA RRAS2 RRP15 RTN3 RTN4R RUVBL1 RYBP SACK1H SALL2 SALL4 SAPCD2 SBK1 SCAMP5 SCG3 SCGB3A2 SCHIP1 SCNN1A SDC4 SEC11A SEC61A2 SEMA3A SEMA4C SEMA6A SEPHS1 SERBP1 SERPINB6 SERPINB8 SERPINB9 SERPINH1 SET SEZ6L2 SF3B1 SFTPC SH2D2A SH3PXD2A SHF SHISA5 SIKE1 SINHCAF SKA2 SLC13A3 SLC16A1 SLC22A17 SLC25A1 SLC25A11 SLC25A29 SLC25A4 SLC25A6 SLC29A1 SLC29A2 SLC2A1 SLC2A3 SLC36A4 SLC38A1 SLC39A1 SLC39A10 SLC3A2 SLC44A1 SLC44A2 SLC6A6 SLC7A11 SMS SNRPB SNRPC SNRPD1 SNRPE SNRPF SNRPN SNX24 SOCS1 SOCS2 SOCS3 SORBS1 SORL1 SOX11 SOX13 SOX2 SOX4 SPINDOC SPINT1 SPINT2 SPON1 SPRY2 SQLE SRR SSBP1 SSBP3 SSR4 STARD4 STAT1 STAU2 STC1 STC2 STK17A STK26 STXBP6 SULT4A1 SYNGR3 SYT6 TAC3 TALDO1 TBC1D16 TBCD TCF7L1 TCF7L2 TDRP TEAD2 TEAD4 TENT5B TERF1 TESMIN TFAP2C TGFB2 TGIF2 THOP1 THY1 THYN1 TIMM17B TIMM44 TIMP1 TLE1 TLE3 TMEFF1 TMEM151A TMEM158 TMEM168 TMEM169 TMEM216 TMEM50B TMEM64 TMSB15B TMSB4X TNC TNNI3 TOX TP53 TP53I11 TPM1 TRAF4 TRAPPC6A TRIAP1 TRIM2 TRIM24 TSPAN6 TSR2 TTC19 TTF2 TUBB TUBB2A TUSC3 UBA52 UBE2C UBE2E2 UBE2G1 UBE2L6 UCHL1 UGP2 UGT1A1 UGT8 UNC13A UNC5B USP9X USP9Y VASH2 VAT1L VCAN VCP VGLL4 VPS25 VSIG10L WBP1 WDHD1 WDR18 WEE1 WFDC2 WIPI1 WNK2 WRNIP1 WWC1 XPR1 YAP1 YIPF6 YWHAH ZBTB39 ZC4H2 ZCCHC3 ZDHHC5 ZFR2 ZIC2 ZIK1 ZMYM2 ZMYM3 ZMYND8 ZNF146 ZNF217 ZNF232 ZNF281 ZNF286A ZNF385C ZNF398 ZNF423 ZNF473 ZNF48 ZNF496 ZNF532 ZNF578 ZNF589 ZNF613 ZNF649 ZNF652 ZNF697 ZNF771 ZNF814 ZNF827 ZNF829 ZNRF3 ZSCAN26

Column: 1756-0500-4-471-S1.XLS-Gene_Set-Nanog_targets
Caption: We collected 24 hESC-associated gene sets which were classified into five groups (Table **1**)  Additional file 1Table S1. 24 hESC-associated gene sets  Click here for file
Genes (966): AASDH ABCB7 ABCF2 ABHD11 ABHD2 ABRACL ACADM ACAT2 ACO2 ACOT8 ACSL4 ACTMAP ACTR1A ACTR1B ADAR ADD3 ADO AHSA1 AJUBA AK3 AK4 AKIRIN1 ALCAM ALG9 ALKBH1 ALKBH7 AMIGO2 AMOTL1 ANGPT1 ANKMY2 ANKRD1 ANKRD49 ANO8 ANP32A ANP32B ANXA1 AP1G1 AP1S2 AP2A1 AP3B1 APEX2 APH1A APLP2 APOA2 APOB APOM AQP2 ARF3 ARF4 ARHGAP1 ARHGAP11A ARID1B ARID5B ARIH1 ARMC6 ARMCX1 ASAH1 ASB1 ASCC2 ASXL1 ATAD2 ATF4 ATG13 ATG4C ATP11C ATP5IF1 ATP5PB ATP6V1A ATP6V1G1 AURKA AVL9 AXIN2 B2M B3GALT4 B4GALT6 BAG5 BAG6 BAMBI BCAT1 BCKDHA BCL9 BCL9L BCLAF1 BLCAP BMP2 BMP7 BNIP1 BRK1 BSCL2 BUB1B BUB3 BZW2 C12orf60 C1orf21 C1orf54 C20orf96 CA2 CA4 CAAP1 CABLES1 CACHD1 CACNA1A CACNA2D1 CALB1 CALD1 CALM2 CALR CAND1 CAPZA2 CARS2 CASP9 CAV1 CAVIN3 CBX3 CBX5 CCDC12 CCDC174 CCDC93 CCN1 CCN2 CCT6B CCT7 CDC123 CDC14B CDC16 CDC42EP4 CDC45 CDC7 CDH1 CDH2 CDK1 CDK14 CDK16 CDK17 CDK6 CDS2 CDYL CEBPZ CELF2 CEP20 CEP95 CEPT1 CER1 CETN3 CFAP298 CFAP36 CFAP68 CFL1 CHCHD5 CHD2 CHST4 CIAO2A CIBAR1 CISD1 CITED2 CKS2 CLDN6 CLIC1 CLIC4 CLMP CLN3 CNBP CNMD CNN2 CNN3 CNOT8 CNTNAP3 COA8 COG7 COL12A1 COL4A5 COL4A6 COL7A1 COMMD3 COMMD7 COPE COTL1 COX6A1 CPT1A CRIPTO CRYZ CS CSNK1E CSTF1 CSTF3 CTSV CXADR CYB5B CYLD CYP1B1 CYP2R1 CYP2S1 DARS2 DCAF13 DCAKD DCLRE1C DCTN5 DCUN1D5 DCX DDA1 DDIAS DDX17 DDX18 DDX20 DDX23 DDX39A DDX41 DDX49 DDX5 DESI2 DHCR7 DHDDS DHRS3 DHX38 DIDO1 DKK1 DLGAP5 DMXL1 DNAAF9 DNAJB14 DNAJC16 DNAJC8 DNAJC9 DNM2 DPAGT1 DPCD DPH6 DPM1 DPPA4 DPYSL2 DPYSL3 DRAM2 DSCC1 DTNA DTX2 DUSP12 DUSP6 DVL2 DYM E2F3 ECPAS EEF1E1 EEF2 EGLN3 EHBP1 EHD4 EIF2A EIF2AK3 EIF3D EIF3F EIF4B EIF4ENIF1 EIF4G2 EIPR1 ELL2 EMC7 ENPP2 ENSA ENTPD1 EOMES EPHA1 EPM2AIP1 EPS15L1 ERBB2 ERCC1 ERH ETNK1 EXOC4 EXOSC5 EXOSC9 EXPH5 EXTL2 F11R FAM124A FAM131B FAM20C FANCA FANCF FANCL FARSA FAT1 FAXDC2 FBLN1 FBXL14 FBXO31 FBXW11 FDPS FEM1A FEM1C FERMT1 FEZ1 FGF2 FGFR1 FGFR2 FHIT FKBP1B FOXJ2 FOXN3 FOXO1 FOXO3 FRAT2 FUS FXR1 FXYD5 FZD10 FZD2 FZD7 FZD8 GALK2 GANC GART GAS2L1 GATA6 GATAD1 GBF1 GDE1 GDF3 GGA1 GJA1 GLA GLG1 GLIPR2 GLUD1 GNA13 GNAI1 GNG10 GNG12 GNPTAB GOLGA4 GOLIM4 GORASP2 GPC4 GPC6 GPN1 GPR108 GRHL2 GRIPAP1 GRK3 GRPEL2 GSK3A GSPT2 GSTCD GSTT2 GTF2E1 GTF2H2 GTF3C4 GTPBP1 GTPBP3 GXYLT1 GYPC H2AC18 H2AC25 H2AJ H2AX H2AZ1 H2BC5 H4C3 HAPSTR1 HAS2 HBP1 HCFC1R1 HECTD2 HELLS HESX1 HEXIM2 HEY2 HHEX HIGD2A HLTF HMBOX1 HMG20A HMGN4 HNRNPA1 HNRNPA2B1 HNRNPH2 HNRNPUL1 HOXB5 HSD17B12 HSPA4 HSPA5 HSPBAP1 ICMT ID1 ID2 IDH3A IER5L IFI16 IFT27 IFT52 IGDCC4 IGF2BP3 IGFBP2 IGFBP3 IGFLR1 IL1RAPL1 ILF2 ILF3 INF2 ING1 ING4 INO80C INPP4A INTS12 IQCK IRX2 ISCU ISOC2 ITGB1 IWS1 JADE1 JARID2 JOSD1 JPT1 JUN JUP KANK1 KAT6A KATNB1 KATNBL1 KCNN2 KCTD15 KCTD2 KDELR3 KDM2A KDM3A KDR KHDRBS1 KHSRP KIAA1143 KIAA1217 KIF15 KIF26A KIF9 KLF5 KLF7 KLHL18 KLHL4 KLHL5 KNTC1 KPNA3 KRR1 KRT18 LAMA4 LARGE1 LARP7 LARS1 LCMT2 LEFTY1 LEFTY2 LEPROTL1 LHPP LIN37 LINGO1 LMCD1 LRAT LRFN3 LRIG3 LRP2 LRP3 LRRC49 LRRN1 LSM3 LSM5 LYPD1 MAN2C1 MAP1LC3B MAP3K11 MAP3K12 MAPDA MAPK14 MAPK8 MARVELD2 MAT2B MBOAT2 MCC MCTS1 MDH1 MED12 MED23 MED25 MEF2A METTL8 MICA MICB MINDY2 MKKS MKRN1 MLH1 MLLT10 MMP2 MMP9 MOB3B MOBP MORF4L1 MORF4L2 MOV10 MPDZ MPV17L2 MRAP2 MRE11 MRPL27 MRPL37 MSC MSH2 MSL3 MTFR2 MTM1 MTMR1 MUS81 MYEF2 MYO3A MZT2A NAA30 NAA38 NAALAD2 NADSYN1 NANOG NAP1L2 NAXD NBR1 NCAPD2 NCOR1 NDUFA13 NDUFAF7 NDUFB3 NDUFS2 NEBL NEDD4L NEMF NFAT5 NFE2L3 NFS1 NIF3L1 NIP7 NKTR NME7 NMT1 NMU NOC3L NODAL NOL6 NOLC1 NOP16 NPAS2 NSD3 NSMCE3 NSUN3 NT5C2 NUCKS1 NUDT5 NUP54 NUSAP1 NVL OAZ2 OBI1 OBSL1 ODF2L OGA OIP5 OLFML3 ORC1 ORC6 OSBPL1A OSGEP OSR1 OTUB1 OTUD7B OXA1L P4HA1 PALB2 PAPSS2 PARG PARP8 PBDC1 PBX1 PCBP1 PCLAF PCNA PCNX3 PDCL PDHB PDPN PEA15 PERP PEX1 PEX2 PGAP3 PHF23 PHF8 PHGDH PHTF2 PICALM PIGL PIH1D1 PIK3R2 PIM2 PIP4P1 PIPOX PITX2 PKIB PKIG PKMYT1 PLEKHA3 PLEKHG3 PLIN2 PLPP1 PMEL PNISR PNMA1 PODXL POLL POLR1A POLR3D POLR3G POU2F1 POU4F1 POU5F1 PPFIBP1 PPIL3 PPP1R16B PPP1R2 PPP2R1A PPP2R1B PPP2R3A PPP2R3C PPP2R5C PRCP PRDM14 PREPL PRNP PRORP PRPF19 PRPF31 PRPF38A PRPF39 PRR11 PRSS8 PSEN2 PSENEN PSMA1 PSMB1 PSMB4 PSMB5 PSMC2 PSMD14 PSMD9 PTCD3 PTN PTPN1 PTPN2 PWP1 R3HDM1 RAB15 RAB17 RAB25 RAB38 RAB3GAP2 RAB5A RAB5B RABL3 RAD23A RAD54B RAI1 RANBP10 RANGAP1 RAP1A RARB RASA1 RASGRF2 RASL11B RBBP4 RBFOX2 RBM14 RBM22 RBM39 RBM4 RBM7 RBP1 RBPMS RESF1 REST RETREG3 RFX1 RGS10 RIC8B RIF1 RIPK1 RNF121 RNF2 RNF24 RNF25 RNF31 ROMO1 ROR1 RPL17 RPL21 RPL32 RPLP1 RPP25 RPS13 RPS18 RPS26 RPS27A RPS3A RRN3 RRS1 RSPRY1 RSRC2 RUMY2 RUNX1T1 RYR3 S100A11 SALL1 SALL2 SALL3 SARAF SART3 SASH1 SAT2 SAV1 SC5D SCAF1 SCAF4 SCG5 SCGB3A2 SCNM1 SCNN1A SDC4 SEC22B SEC22C SEC24A SECISBP2 SELENOP SEMA3C SEMA4F SENP2 SERINC3 SERP1 SERPINA1 SERPINH1 SET SF3B1 SF3B5 SFI1 SFRP1 SFRP2 SFT2D3 SGK1 SGK3 SGMS1 SHISA6 SHLD2 SIN3B SKA2 SKIL SLAIN2 SLC1A1 SLC30A7 SLC36A4 SLC39A9 SLC40A1 SLC44A1 SLC49A4 SLC4A1AP SLC7A11 SLC7A5 SLIRP SLX1A SMAD3 SMARCAD1 SMDT1 SMG5 SMIM3 SMIM7 SNRNP70 SNRPA SNRPE SNRPN SNUPN SNX1 SON SORBS1 SOX2 SP2 SPAG9 SPARC SPART SPIRE2 SPRED1 SPRY1 SRSF4 SS18L2 SSBP2 SSBP3 ST3GAL2 STAT3 STC1 STK11IP STK36 STRN STXBP2 SUFU SUGP2 SULF1 SUMO1 SUPT4H1 SUPT7L TAF12 TAF4B TAL1 TALDO1 TARBP2 TBC1D10B TBCC TBK1 TBL1X TBL1XR1 TBP TCAF1 TCEAL8 TCEANC2 TCERG1 TCF20 TCF7L1 TCF7L2 TDRP TERF1 TFB2M TFPT THAP1 THAP8 THBS2 TIA1 TIAL1 TIAM1 TIMM23B TIMP4 TLCD1 TLE2 TLE3 TMED10 TMEM108 TMEM109 TMEM123 TMEM135 TMEM160 TMEM170A TMEM205 TMEM245 TMEM259 TMEM43 TMEM59 TMEM60 TMEM63A TMEM87A TMSB10 TMT1A TNC TNFRSF12A TNPO1 TNRC6A TOMM40L TOP2A TPX2 TRAF7 TRIM16 TRIM22 TRIM24 TRIML2 TRIP10 TRIP4 TRPC4AP TSC22D1 TSC22D2 TSPAN6 TTC31 TTF1 TTF2 TUBG1 TXNDC5 TXNRD1 TYW3 UBALD2 UBAP2 UBC UBE2D3 UBE2S UBE2T UBE2W UBP1 UBQLN4 UBR5 UFD1 UFM1 UIMC1 UNC5D URM1 USP10 USP16 USP3 USP44 USP7 UTP14A UXS1 VAPB VCAN VCPKMT VIM VIPAS39 VLDLR VPS35 VPS52 VRK2 VRK3 VRTN VWA5A WARS1 WBP11 WBP1L WDCP WDHD1 WDR20 WDR36 WDR6 WDR62 WDR77 WDR81 WDTC1 WEE1 WWC3 XAB2 YAP1 YJU2 ZC2HC1A ZCCHC3 ZCRB1 ZEB2 ZFAND6 ZFP36L1 ZFP42 ZIC1 ZIC2 ZIC3 ZIK1 ZNF112 ZNF174 ZNF185 ZNF202 ZNF217 ZNF226 ZNF281 ZNF286A ZNF300 ZNF331 ZNF398 ZNF473 ZNF516 ZNF521 ZNF551 ZNF664 ZNF684 ZNF701 ZNF770 ZNRF2 ZSCAN10 ZSCAN32

Column: 1756-0500-4-471-S1.XLS-Gene_Set-Oct4_targets
Caption: We collected 24 hESC-associated gene sets which were classified into five groups (Table **1**)  Additional file 1Table S1. 24 hESC-associated gene sets  Click here for file
Genes (282): AASDH ABTB2 ACD ADD3 ALKBH1 AMIGO2 ANKHD1 ANKRD1 ANO8 ARID1B ARMCX5 ARPC5 ATAD2 ATP6V1D ATP6V1G1 AUH B3GALT4 BAG5 BAMBI BLCAP BMP7 BUB1B BUB3 CA2 CA4 CABLES1 CACNA2D1 CAPZA2 CAVIN3 CBY1 CCN2 CDC123 CDC14B CDC50A CDC7 CDH1 CDYL CHST5 CNTNAP3 COA8 COL12A1 COMMD3 COMMD7 CPT1A CRIPTO DBR1 DDX31 DHDDS DHRS3 DKK1 DNAJC9 DPH6 DPPA4 DPYSL2 DPYSL3 DTNA DUSP12 DUSP6 EIF2S1 ELAVL2 ENPP2 ENTPD1 EOMES EPHA1 EXOSC9 FBXW11 FEZ1 FGF2 FGFR1 FGFR2 FICD FOXO1 FRAT2 FUS FZD10 GADD45G GAP43 GAS1 GATA6 GJA1 GLDC GNG10 GNPTAB GPC3 GPS1 GRHL2 GRID2 GTF3C4 GTPBP1 GTPBP3 H2AJ H2BC21 HAS2 HESX1 HHEX HMG20A HMGB2 HOXB5 ICMT ID2 IER5L IFI16 IL1RAPL1 INF2 IRX2 JADE1 JARID2 JOSD1 JPT1 JUND JUP KANK1 KAT6A KATNBL1 KCNMB4 KCNN2 KDM3A KDR KIAA1143 KIF15 KIFBP KLF5 KLF7 KLHL4 KLHL5 LAMA4 LARGE1 LEFTY2 LHPP LINGO1 LRAT LRFN3 LRRN1 LSG1 MAGED2 MAN2C1 MAP3K3 MCC MED11 MED12 MEIS2 MKRN1 MLLT10 MMP2 MRPL13 MSC MTM1 MYEF2 NAA30 NAALAD2 NANOG NAXD NCBP1 NEBL NEFL NEFM NFE2L3 NPLOC4 NR2F2 NUCKS1 NUDT5 OBSL1 OGA OLFML3 ORC1 OSR1 PAK1 PARD3 PARG PBDC1 PCLAF PDCL PHF8 PHGDH PIP5K1C PIPOX PLAA PLPP1 PNISR POLR3G POU5F1 PPP2R1B PPP2R3A PRDM14 PRKRIP1 PRPF31 PRPF38A PRPS1 PRR11 PSMA3 PTPN2 RAB5A RAD51C RAD54B RASGRF2 RBM22 RDH10 RESF1 REST RFNG RIC8B RIF1 RNF24 ROR1 RPL32 RPS18 RPS3A SALL1 SET SFRP1 SFRP2 SFXN1 SGMS1 SKA2 SKIL SLC44A1 SLC4A1AP SLIRP SMARCAD1 SMG5 SMIM3 SNRPN SNX5 SORBS1 SOX17 SOX2 SPAG9 SPRED1 SRSF4 SSBP2 STAT3 STMN2 SULF1 SUPT7L TAF12 TAL1 TALDO1 TBC1D22B TBL1XR1 TCF12 TCF20 TCF4 TCF7L1 TFPT TGIF2 THBS2 TIMM23B TJP3 TLE3 TMEM170A TNC TNRC6A TOP2A TRA2A TRIM22 TRIM24 TRIP4 TRPS1 TSC22D1 TXN2 UBE2D3 UBR5 UFM1 URM1 USP44 USP7 VPS52 WDFY3 WDR20 WDR36 WDR70 WEE1 YJU2 ZDHHC6 ZEB2 ZFP36L1 ZHX2 ZIC1 ZIC2 ZIC3 ZKSCAN5 ZMPSTE24
